Paper: PMC8125900 (part 2 of 2)
Source: Rummagene, which extracts columns of genes from supplementary tables. Genes are given as human symbols even where the study used another organism, and not in the table's order.

Column: mmc2.csv--Unnamed_9
Genes (384): ACOT9, ACP2, ADAR, ADCY3, ADCY7, ADPRH, ADPRS, AGRN, AMBRA1, ANKFY1, APOBEC3F, APOL1, APOL2, APOL6, ARCN1, ARID5B, ARL5B, ARMCX3, ARRDC3, ASPHD2, ATF3, ATF5, ATOX1, ATXN7, AXL, BAK1, BATF2, BBX, BMPR2, BRD7, BST2, BTN2A2, BTN3A1, BTN3A3, C11orf68, C1GALT1, C1QA, C2, C2CD3, C6orf47, CACNA1A, CAPN2, CASP10, CASP7, CASZ1, CBR1, CCDC194, CCDC97, CCNK, CCR1, CD274, CD300A, CD38, CDK17, CDK5RAP2, CDKN1A, CIMAP1B, CISH, CMPK2, CMTR1, CNDP2, CNOT4, CNP, CRACR2A, CREB3, CREB3L2, CSNK1G1, CSRNP1, CUEDC2, CUL1, CXCL10, CYSLTR1, DCAF5, DCP1A, DDX60, DDX60L, DHX58, DNAJC1, DRAP1, DTNBP1, DTX3L, DUSP5, EFR3A, EIF2AK2, ELF1, ELF4, EPB41L3, EPHB2, EPSTI1, ETV6, ETV7, EXOC3L1, FAM111A, FAM168A, FAM8A1, FANCA, FBXO39, FBXO6, FFAR2, FIBP, FMNL2, FYB1, GADD45B, GALM, GBP1, GBP2, GBP3, GBP4, GBP5, GBP6, GCC1, GCH1, GIMAP4, GLMP, GNG2, GORASP1, GPATCH3, GPKOW, GRAMD1B, GRIN3A, GSDMD, GSTK1, GTF2F1, GTPBP2, HELZ2, HERC5, HERC6, HES4, HEXD, HLA-A, HLA-B, HLA-C, HLA-F, HMGN4, HSH2D, IER2, IFI16, IFI27, IFI35, IFI44, IFI44L, IFI6, IFIH1, IFIT1, IFIT2, IFIT3, IFIT5, IFITM1, IFITM3, IGFLR1, IL15, IL15RA, IL1RN, IL2RG, IP6K2, IRF1, IRF2, IRF7, ISG15, ISG20, JUP, KBTBD4, KCTD14, KEAP1, KIAA0040, KIAA1958, KLHDC7B, KLHL6, KPNB1, KPTN, LAMP3, LAP3, LGALS3BP, LGALS8, LGALS9, LIF, LY6E, LYSMD2, MAD2L1BP, MANBAL, MASTL, MATCAP1, MDK, METTL4, MFAP1, MIA3, MICA, MICALL1, MICB, MOB3C, MOV10, MR1, MRPL44, MUL1, MVB12A, MX1, MX2, MYD88, MYO18A, MYPOP, NASP, NCOA3, NFE2L1, NFKBIE, NLRC5, NMI, NMRK1, NOD1, NUB1, OAS1, OAS2, OAS3, OASL, OGFR, OTOF, PARP10, PARP11, PARP12, PARP14, PARP9, PATL1, PATL2, PCK2, PDCD1LG2, PDIA3, PGAP1, PHACTR1, PHACTR2, PHF11, PI4K2B, PIK3AP1, PIM2, PIP4K2C, PKN1, PLAC8, PLAGL2, PLSCR1, PMAIP1, PML, PNPT1, POLB, POLDIP3, PPFIBP2, PRDM1, PRKAB1, PRKAG2, PRKCE, PRKD2, PSMB10, PSMB8, PSMB9, PSME1, PSME2, PTP4A1, PTPN1, RBBP6, RBCK1, RBM43, RCBTB1, REC8, RGL1, RHBDF2, RIGI, RINL, RIPK1, RIPK2, RMI2, RNASEL, RNF114, RNF138, RNF213, RNF31, RRAS, RSAD2, RTP4, RUBCN, RUFY4, RUNX1, SAMD4A, SAMD9L, SAMHD1, SASH3, SCARB2, SCRN3, SCYL3, SDC3, SECTM1, SELL, SEPTIN4, SERPING1, SHFL, SHISA5, SIGLEC1, SIL1, SLC27A3, SLC35A4, SLC37A1, SLC3A2, SLC61A1, SNTB1, SNX12, SNX20, SOCS1, SOS1, SP100, SP110, SP140, SPATA13, SPATS2L, SRC, STAT1, STAT2, STOML1, STX17, SYNPO2, TAP1, TAP2, TAPBPL, TCTA, TDRD7, TENT5A, TFG, TICAM1, TIMM10, TLNRD1, TLR7, TMEM106A, TMEM123, TMEM140, TMEM179B, TMEM184C, TMEM255A, TMEM268, TMEM62, TNFAIP3, TNFSF10, TNFSF13B, TNFSF15, TNKS2, TOR1B, TRAF3IP2, TRAF6, TRAFD1, TRANK1, TRIM14, TRIM21, TRIM22, TRIM26, TRIM38, TRIM5, TRIM56, TRIM6, TRIM69, TTC21A, TYMP, UBA7, UBE2L6, UBQLN2, UBQLNL, UBR1, UNC93B1, USF1, USP18, USP25, USP39, USP42, UVRAG, VAMP5, VPS26C, VSIG10L, WARS1, WDFY1, XAF1, ZBP1, ZC3H12A, ZC3HAV1, ZCCHC2, ZFYVE26, ZNF408, ZNF496, ZNF672, ZNF684, ZNFX1, ZSCAN16

Column: mmc2.csv--Unnamed_12
Genes (113): ACTR1A, AFF1, ARF1, ASAP1, ASB7, BAP1, C6orf62, CALCOCO2, CASC3, CDC42, CDKN2D, CLK3, CORO1C, CPEB4, CRKL, CTDNEP1, DCTN4, DESI1, DNAJC4, DYNLRB1, DYRK1A, EPN1, FBH1, FTH1, FTL, GABARAP, GABARAPL1, GDE1, GPBP1L1, H2BC4, H3C10, HECA, HNRNPK, ILRUN, KCMF1, KCTD20, KDM7A, LAMTOR5, LRP10, LTAP1, MAN1A1, MAN2A2, MAP1LC3B, MAP1LC3B2, MAP2K2, MAPK1, MED13, MED13L, METTL9, MFN2, MIIP, MMP24OS, MORF4L1, MTPN, NARF, NATD1, NFAT5, NFE2, NPLOC4, NRBP1, NRDC, PCBP1, PDAP1, PICALM, POLDIP2, PSMD4, RAB5A, RAD23B, RFXANK, RNF40, RRAGA, RXRA, SCYL2, SERINC3, SGMS1, SLC40A1, SLC66A2, SMG7, SQSTM1, STK16, SUPT4H1, SYAP1, TAB2, TALDO1, TANK, TBC1D20, TFE3, THRAP3, TMBIM1, TNIP1, TPRG1L, TSG101, TUBB4B, UBALD2, UBAP1, UBE2B, UBE2D3, UBE2F, UBE3B, UIMC1, UQCR10, USP32, VPS13B, WAC, WASHC2A, WASHC2C, WDTC1, WWC3, YIPF3, YPEL5, ZDHHC3, ZFAND3, ZFAND5

Column: mmc2.csv--Unnamed_13
Genes (115): ABHD17A, ABI3, ADA, ADCY9, ADGRG1, ADRB2, AGAP1, AGK, AJM1, ARHGEF3, ARK2C, ARL4C, ASCL2, B3GAT1, BNC2, C19orf12, C1orf21, CACNA2D2, CCL4, CCL5, CCR5, CD160, CD81, CD8A, CEP78, CHST12, CLDND2, CLIC3, CMKLR1, CTSW, CX3CR1, DLG5, DTHD1, EOMES, ERBB2, FASLG, FCRL6, FGFBP2, GK5, GNLY, GNPTAB, GPR68, GZMA, GZMB, GZMH, GZMM, HEG1, HOPX, IL10RA, IL2RB, IL32, ITPRIPL1, JAKMIP1, KIF21A, KLRC3, KLRC4, KLRD1, KLRF1, KLRG1, LAG3, LGR6, LLGL2, MAF, MATK, MEX3C, MYBL1, MYO6, NCALD, NCAM1, NKG7, NMUR1, NPC1, OSBPL5, PDGFD, PDGFRB, PHLDB2, PLAAT4, PLCXD2, PLEKHF1, POFUT4, PPP2R2B, PPP2R5C, PRF1, PRR5L, PRSS23, PTCH1, PTGDR, PTGDS, PYHIN1, RAB29, RASSF1, RUNX3, S1PR5, SAMD3, SBK1, SH2D1B, SH2D2A, SLC4A4, SMAD7, SOX13, SPON2, SSBP4, STK39, SYT11, SYTL2, TBX21, TGFBR3, TIGIT, TOX, TSPOAP1, TTC16, TTC38, USP28, YPEL1, ZBTB38

Column: mmc2.csv--Unnamed_14
Genes (99): ADH5, ANAPC16, APEX1, ARHGAP5, ARL14EP, C12orf57, CCT4, CLNS1A, CPSF6, CRTAP, CSE1L, DDHD2, DNAJC10, EEF1A1, EEF2, EIF1AX, EIF2D, EIF3D, EIF3F, EIF3H, EIF3K, EIF3L, EIF3M, EIF4B, FBL, GMPS, GPALPP1, GPATCH11, GTF3A, HNRNPA1, HNRNPA1L3, HSPA8, IPO5, IPO7, ITGA4, KIAA1143, LDHB, MBNL2, MRPL3, MZT2A, NAP1L1, NOP53, NSMCE4A, NUDT3, NUP88, PHAX, PHB2, POLE3, QARS1, R3HDM1, RACK1, RPL10, RPL10A, RPL13, RPL13A, RPL14, RPL15, RPL18, RPL18A, RPL19, RPL23A, RPL29, RPL3, RPL36, RPL37A, RPL4, RPL7A, RPL7L1, RPL8, RPLP0, RPLP1, RPLP2, RPS15, RPS16, RPS19, RPS2, RPS28, RPS3, RPS4X, RPS5, RPSA, RSL1D1, SET, SLC25A36, SLC25A6, SNRPD3, SNX5, SRSF6, STT3B, SUGT1, THAP12, TOMM20, UBE2Q2, UXT, VPS51, WDR59, ZMAT3, ZNF138, ZNF664

Column: mmc2.csv--Unnamed_15
Genes (74): ABCB4, ADAM28, AFF3, AKAP6, BACH2, BANK1, BCL11A, BCL7A, BEND4, BEND5, BLK, BLNK, BTLA, CCDC50, CD19, CD200, CD22, CD40, CD72, CD79A, CD79B, CELSR1, CLEC17A, COBLL1, COL19A1, COL4A3, CR2, CXCR5, CXXC5, CYB561A3, E2F5, EBF1, FCER2, FCRL1, FCRL2, FCRLA, GNG7, HLA-DOA, ICOSLG, KCNH8, KHDRBS2, KLF8, LAMA5, LARGE1, LARGE2, MICAL3, MS4A1, N4BP3, NIBAN3, OSBPL10, P2RX5, PAWR, PAX5, PCDH9, PLEKHG1, PLPP5, PMEPA1, PTPRK, RAB30, RALGPS2, RHOBTB2, SIPA1L3, SLC9A7, SPIB, STRBP, SYNPO, TCL1A, TNFRSF13C, TPD52, TRAF4, TSPAN3, UGT8, VPREB3, ZNF860

Column: mmc2.csv--Unnamed_16
Genes (221): AASDH, ABCB7, ABCE1, AIMP1, AKAP11, ALG13, ALMS1, ANGEL2, ANKRD26, ANKRD36, ANKRD36B, ANKRD36C, ASCC3, ATAD1, ATR, ATXN10, BAZ1B, BCLAF1, BDP1, BMS1, BRWD1, BTAF1, CAND1, CASD1, CASP8AP2, CCAR1, CCDC25, CCNC, CEBPZ, CENPC, CEP290, CHML, CNTRL, CTDSPL2, CUL5, CWC27, CWF19L2, DCAF17, DDX1, DDX18, DDX21, DDX46, DDX50, DHX15, DHX9, DLG1, DMXL1, DNAJC21, DOP1A, EEA1, EIF4A2, EIF5B, EPRS1, ERCC5, ESF1, ETAA1, FANCM, FASTKD1, FBXO22, FNBP4, GFM1, GTF3C3, GUF1, HACE1, HCFC2, HELQ, HNRNPA3, HNRNPDL, HNRNPH1, HNRNPR, HTATSF1, IBTK, ICE1, ICE2, IQCB1, KDM1A, KPNA5, KRIT1, KRR1, LARS1, LIN7C, LRPPRC, LRRC40, LSM8, LTV1, LUC7L, LUC7L3, MGA, MLLT10, MNAT1, MPHOSPH10, MPHOSPH9, MRE11, MRPL35, MRPL50, MTREX, MYO9A, N4BP2, NAA15, NAA25, NBEAL1, NCBP1, NHLRC2, NKTR, NOC3L, NOL11, NOL8, NOP58, NPAT, NUCKS1, NUP107, NUP42, OBI1, OFD1, ORC2, ORC3, ORMDL1, PBRM1, PDS5A, PHF14, PHF6, PHTF2, PIBF1, PIK3C2A, PIK3R1, PNN, POLR2B, PPIL3, PPWD1, PRP4K, PRPF39, PTCD3, PUM3, PUS7L, PWP1, PYROXD1, RABEP1, RABGGTB, RAD50, RALGAPA1, RANBP2, RBM26, RBMX, RECQL, RFC1, RIF1, RIOK2, RPAP2, RPE, SACS, SDAD1, SHLD2, SHPRH, SKIC3, SMARCA5, SMARCAD1, SMC5, SREK1, SRSF10, SRSF11, SRSF7, SUPT16H, SYNCRIP, TCERG1, THOC1, THOC2, THUMPD1, TOMM70, TOP2B, TPP2, TRA2B, TRMT13, TTC17, TTC21B, TUT4, U2SURP, UBA2, UBE3A, UFL1, UFM1, URI1, USP14, USP16, UTP6, VPS13C, VPS36, WDR43, WDR70, WDR75, XPA, YTHDC2, ZBED5, ZBTB1, ZBTB41, ZCCHC7, ZFP62, ZMYM4, ZMYM6, ZNF141, ZNF146, ZNF268, ZNF280D, ZNF302, ZNF326, ZNF33B, ZNF37A, ZNF432, ZNF484, ZNF510, ZNF567, ZNF594, ZNF655, ZNF675, ZNF678, ZNF721, ZNF780B, ZNF84, ZNF91, ZNF92, ZRANB2, ZZZ3

Column: mmc2.csv--Unnamed_17
Genes (133): ABCC3, ABLIM3, ACRBP, ADRA2A, AKAP19, ALOX12, ANO6, AQP10, ARHGAP18, ARHGAP21, ARHGAP6, ASAP2, BEND2, BEX3, BMP6, C1orf198, CALD1, CAVIN2, CDC14B, CETP, CLDN5, CLEC1B, CLU, CMTM5, CTDSPL, CTTN, CXCL5, DAB2, DNM3, EGF, EGFL7, EHD3, ELOVL7, ESAM, F13A1, F2RL3, FHL1, FSTL1, GAS2L1, GIPC3, GNAZ, GNG11, GP1BA, GP6, GP9, GUCY1A1, GUCY1B1, IGF2BP3, INAFM2, ITGA2B, ITGB3, ITGB5, JAM3, KIFC3, LANCL3, LGALSL, LIMS1, LIMS3, LIPH, LMNA, LTBP1, MAOB, MAP1A, MCUR1, MEIS1, MFAP3L, MGAT4B, MGLL, MMD, MMRN1, MPIG6B, MPL, MYL9, MYLK, NCKAP1, NRGN, P2RY12, PARD3, PARVB, PCSK6, PCYT1B, PDE3A, PDE5A, PDGFA, PDLIM1, PEAR1, PF4, PF4V1, PGRMC1, PKHD1L1, PLA2G12A, PLOD2, PLXNB3, PPBP, PRKAR2B, PROS1, PROSER2, PTCRA, PTGS1, RAB27B, RBPMS2, RHOBTB1, RNF208, RUFY1, SAMD14, SEC14L5, SELP, SERPINE1, SH3BGRL2, SH3TC2, SLC24A3, SLC6A4, SPARC, SPOCD1, SPX, STON2, SYTL4, TBXA2R, TDRP, TGFB1I1, THBS1, TMEM40, TPM4, TREML1, TSC22D1, TSPAN33, TSPAN9, TUBB1, VCL, VIL1, VWF, WASF3, ZNF185

Column: mmc2.csv--Unnamed_18
Genes (45): AKT1, AMPD2, CABIN1, CASS4, CBX7, CCN3, CCNY, COQ8A, ERN1, FCHO1, FOXN3, GRAMD1C, HVCN1, JADE1, JAK1, KAT7, MEGF6, MIDEAS, NLRP1, PACS1, PANK4, PBXIP1, PDE3B, PHF20, PIP5K1C, PITPNM1, PRKCSH, RNF44, RPGRIP1, RPS6KA5, RUNX2, SAP130, SCAP, SGK1, SIGLEC10, SKI, TBC1D22A, TCF20, TIGD3, TP53INP2, VPS37C, XPC, XYLT1, ZFP36L2, ZNF652

Column: mmc2.csv--Unnamed_19
Genes (306): ABCA13, ABITRAM, ACAA1, ACER3, ADAM17, ADAM9, AFF2, AGFG1, AMPD3, ANKRD33B, ANO10, ANXA3, APMAP, APP, ARF4, ARFGEF1, ARG2, ARHGAP23, ARHGAP29, ASPH, ATP11B, ATP2C2, ATP8B4, AZU1, B3GNT2, BAG4, BCAT1, BCL2L15, BEX1, BLOC1S1, BMAL2, BMX, BPI, BRCA2, BTK, BUD31, C5, CA4, CAMKK2, CAMP, CARD6, CAVIN3, CC2D2B, CCDC47, CCZ1, CCZ1B, CD177, CD24, CD58, CD59, CDADC1, CEACAM6, CEACAM8, CEBPE, CENPW, CHCHD2, CHIT1, CKAP4, CLEC4D, CLEC4E, CLEC5A, CLIC4, CLTCL1, CMTM4, COL17A1, CORO2A, CPNE3, CRISP3, CSGALNACT2, CTIF, CTSG, CTSL, CUTC, CYSTM1, CYYR1, DEFA1, DEFA1B, DEFA3, DEFA4, DENND1B, DIAPH2, DLD, DNAH10, DNAJC13, DOC2B, DRAM1, DYNLT5, DZIP1L, EIF4G3, ELANE, ELL2, ENTPD7, ERG, ERLIN1, EXOC6, F5, FAH, FAM151B, FAM20A, FBN1, FCAR, FGD4, FHIP1B, FKBP5, FSTL3, FUT4, GAS7, GCNT1, GGH, GJB6, GLDN, GMFB, GPR141, GPR160, GPR84, GRB10, GSR, GSTO1, GYG1, HK3, HP, HPR, HSD17B12, HTRA3, ICA1, IGFBP7, IL18, IL18R1, INHBA, INSIG2, INSR, IQGAP3, IRAK3, ITGA9, ITGAM, ITPRID2, KCNE1, KCNK5, KIF1B, KLF5, KMT5A, LCN2, LDLRAD3, LEPROT, LIG4, LOXL3, LRP3, LRRN1, LTA4H, LTF, MACIR, MAFA, MAFG, MAP2K6, MAP3K20, MAPK14, MCEMP1, MCTP1, MED12L, MEF2A, MFF, MGAM2, MGST1, MICU1, MINDY2, MMP8, MMP9, MPO, MROH6, MS4A3, MS4A6A, MSL3, MTARC1, MTRF1L, MYB, NAIP, NDC80, NEDD4, NLRC4, NOCT, NQO2, OLFM4, OLR1, ORM1, ORM2, OSBPL1A, OSBPL9, OTULINL, P2RY1, PADI4, PCOLCE2, PECR, PFKFB2, PGD, PGLYRP1, PHTF1, PIWIL4, PLA2G4A, PLBD1, PLCD3, PLD1, PPARG, PPP2R3C, PPP2R5A, PRKAA1, PRRT4, PRTN3, PRUNE2, PSMA7, PSMB6, PSMD6, PSMD9, PSTPIP2, PTGFR, PTK2B, PTX3, PXK, QSOX1, RAB13, RAB27A, RAB31, RETN, RGL4, RGS16, RNASE2, RNASE3, RNF217, RNFT1, ROMO1, RUMY1, S100A9, S100P, SAMSN1, SANBR, SAP30, SAPCD2, SCD, SEPTIN5, SERINC2, SERPINB1, SERPINB10, SERPINB2, SESTD1, SFXN5, SGMS2, SLC22A15, SLC22A4, SLC25A40, SLC26A6, SLC27A2, SLC28A3, SLC2A5, SLC36A1, SLC36A4, SLC37A3, SLC44A1, SLC9D1, SLCO4C1, SLITRK4, SMPDL3A, SMTN, SNX16, SORT1, SRPK1, ST6GALNAC3, STOX2, SUCLG1, SUCNR1, SYCP2, SYNE1, TACSTD2, TARM1, TBC1D8, TCN1, TDRD9, TESMIN, TIMM17B, TMEM165, TMEM170B, TMEM38A, TOPBP1, TP53BP2, TP53I3, TRAPPC3, TRMT1L, TRPM2, TRPS1, TSNAX, TSPO, TTC7B, UGCG, UPP1, VAT1, VAV3, VEGFA, VNN1, VPS54, VPS9D1, VSTM1, WASF1, WSB1, XRCC4, YWHAH, ZDHHC20, ZNF608, ZNHIT1

Column: mmc2.csv--Unnamed_20
Genes (188): ABCC1, ABCC10, ACAP3, AHNAK, ALDH16A1, ANAPC2, ANO8, ANO9, AP2A2, ARHGEF1, ATG4B, ATXN2L, BICRA, BIRC6, BRAT1, CARMIL2, CC2D1B, CCDC57, CCNL2, CDK9, CENPT, CEP131, CHD4, CHERP, CHTF18, CIRBP, CLK2, CLSTN1, CPSF1, CRAMP1, CREBZF, CTC1, CUL9, D2HGDH, DDX39B, DDX51, DGKA, DGKZ, DHX38, DIP2A, DNAH1, DNHD1, DOT1L, DYNC1H1, E4F1, EDC4, EIF4A1, EME2, EML3, EP400, ESYT1, FASN, FBRSL1, FOXK1, GALT, GBF1, GCN1, GGA1, GIGYF1, GLG1, GLYCTK, GOLGA3, GOLGA8A, GOLGA8B, HCFC1, HTT, HUWE1, IKBKB, IL11RA, INTS1, INTS11, IRF3, KDM2B, KIFC2, KMT2A, LAT, LENG8, LMBR1L, LMF2, LTBP3, MAN2C1, MAP4K2, MAPK8IP3, MAPKBP1, MC1R, MCM3AP, MDN1, MEGF8, METTL17, MIB2, MIGA2, MINK1, MOGS, MROH1, MTA1, MTCL2, MZF1, NEURL4, NPIPB11, NPIPB12, NPIPB13, NPIPB2, NPIPB3, NPIPB4, NPIPB5, NRBP2, NUMA1, NUP188, NUP210, OBSCN, P3H1, PAN2, PCNX3, PFKL, PI4KA, PIDD1, PIEZO1, PKD1, PLXNA3, PNKP, POFUT2, POM121C, POMT1, PPP6R2, PROSER3, PRPF8, PRR12, PRRC2B, PTPN23, RASA3, RASAL3, RASGRP2, RECQL5, REXO1, RHOT2, SBF1, SCRIB, SEC16A, SEC31B, SETD1A, SF1, SFI1, SGSM2, SGSM3, SH2B1, SIN3B, SLC25A45, SMARCC2, SNAPC4, SNRNP70, SPG7, SPPL2B, SPTAN1, SRCAP, SREBF1, SRRM2, SUN2, SUPT6H, SYNGAP1, SYTL1, SZT2, TAF1C, TAF4, TBC1D10C, TCF25, TECPR1, TMC6, TMC8, TMEM259, TMEM94, TNPO2, TOP3B, TRIM66, TRIO, TRRAP, TSC2, TUBGCP6, U2AF2, UCKL1, VARS1, WDR6, WDR81, WDR90, YLPM1, ZMIZ2, ZNF276, ZNF335, ZNF609

Column: mmc2.csv--Unnamed_21
Genes (362): ABCC11, ABCC12, ACAN, ACSM2A, ACSM2B, ADAMTS12, ADAMTS9, ADAMTSL1, ADAMTSL3, ADCY2, ADCY5, ADGRV1, AHNAK2, ALDH1L1, ALK, ANK2, ANKFN1, ANKS1B, APOB, ARFGEF3, ARHGAP44, ARMC9, ARNT2, ARPP21, ATP10B, ATP1A2, ATP2B2, ATP2B3, B3GALT5, BCL2L14, BOC, C8orf74, CACNA1B, CACNA1C, CACNA1S, CADPS, CALN1, CAMK2A, CAPN8, CCDC33, CDH11, CDH13, CEMIP, CFAP20DC, CFAP46, CGNL1, CHD5, CHRM3, CKMT1A, CMYA5, CNGB1, CNKSR3, CNNM1, COBL, COL12A1, COL14A1, COL16A1, COL1A1, COL1A2, COL22A1, COL27A1, COL4A1, COL4A2, COL4A6, COL6A6, CSMD1, CSMD2, CT47A12, CTNNA2, CYP2E1, DCDC1, DCHS2, DCLK1, DENND2B, DGKI, DLGAP2, DMBT1, DMD, DMKN, DNAH11, DNAH12, DNAH17, DNAH2, DNAH3, DNAH5, DNAH9, DNTT, DPP6, DRC11, DSCAM, DSCAML1, DUOX1, DUOX2, EFCAB6, EFR3B, EGFR, EPB41L1, ERICH3, ERICH6B, FAM135B, FARP1, FAT2, FAT3, FBN3, FER1L5, FER1L6, FGD5, FHAD1, FLG, FLG2, FLRT2, FRAS1, FREM1, FREM2, FRMPD2, GABRB3, GABRG3, GAGE1, GAGE10, GAGE12C, GAGE12E, GAGE12G, GAGE12J, GAGE13, GAGE2A, GAGE2E, GALNT16, GOLGA6A, GOLGA6B, GOLGA6C, GOLGA6D, GOLGA6L1, GOLGA6L2, GOLGA6L22, GOLGA6L4, GOLGA6L6, GOLGA6L7, GOLGA8F, GOLGA8G, GOLGA8S, GPR161, GPR179, GREB1L, GRIK3, GRIN2A, GRIN2B, GRIP2, GRM4, GRM8, GSG1L, HECW1, HMCN1, HMCN2, HRNR, HUNK, HYDIN, IGFN1, IGSF1, IGSF11, IGSF22, ILDR2, ITGA11, JCAD, KALRN, KCNB1, KCNQ2, KCNT1, KDR, KIAA1217, KIAA1549, KIF1A, KIF26B, KIF6, KIRREL3, KSR2, LAMA1, LAMA3, LARP6, LCT, LDB3, LGI1, LIMCH1, LMCD1, LONRF2, LPA, LPIN3, LRP1B, LRP2, LRTM3, MAGI1, MAGI2, MAPT, MASP1, MIPOL1, MLPH, MMP2, MOV10L1, MROH2A, MTCL1, MUC12, MUC16, MUC17, MUC19, MUC2, MUC3A, MUC4, MUC5AC, MUC5B, MUC6, MUCL3, MXRA5, MYH1, MYH11, MYH13, MYH14, MYH15, MYH2, MYH4, MYH6, MYH7, MYO15A, MYO18B, MYO1A, MYO5B, MYOM3, MYT1L, NBPF4, NDRG4, NEFM, NFASC, NOS1, NOX5, NPHP1, NRAP, NTRK2, NTRK3, OBSL1, OTOA, OTOG, PAPPA, PAPPA2, PARD3B, PAX6, PCLO, PDE11A, PDE1C, PDZD2, PDZK1, PGA3, PGA4, PGBD5, PHLDB1, PIEZO2, PITPNM3, PIWIL1, PKHD1, PKNOX2, PLCE1, PLEKHG4B, PLEKHH1, PNLIPRP1, POTEF, POTEG, POTEI, POU6F2, PRB1, PRB2, PRB3, PRDM16, PSG4, PSG6, PTPN14, PTPN3, PTPRB, PTPRT, PTPRU, PXDN, PZP, RAI14, RASGRF1, RBFOX1, RBFOX3, RBM20, RGSL1, RIMS2, RNF150, ROPN1, ROR2, RP1L1, RYR1, RYR2, RYR3, SCUBE1, SCUBE3, SDK1, SHANK2, SHC3, SHROOM3, SLC12A1, SLC26A9, SLCO2B1, SLIT2, SLIT3, SORBS2, SPANXA1, SPATA21, SPATA31A1, SPATA31A3, SPATA31A5, SPATA31A7, SPDYE16, SPDYE17, SPDYE8, SPDYE9, SPTBN4, SRCIN1, SRRM4, SSUH2, ST8SIA5, STAB2, SULF1, SULT1C2, SV2B, SVEP1, SYCE1, SYN3, TACC2, TCHH, TDRD12, TENM2, TF, THSD4, TJP1, TMEM132B, TNR, TRABD2B, TRIM29, TRPM3, TRPM8, TRPV6, TYRO3, UNC13A, UNC13B, UNC13C, UNC79, UNC80, USH2A, USP17L15, USP17L2, VCX3B, VWA3B, VWA5B1, WDR64, WDR87, WSCD1, WSCD2, WWC1, XIRP2, ZAN, ZBTB7C, ZFHX4, ZNF462

Column: mmc2.csv--Unnamed_22
Genes (75): ADAM15, ADAP2, ADISSP, ANXA2, ANXA4, ANXA5, ARL8B, ASGR1, ASGR2, ATP1B3, BLVRA, C1orf162, CCR2, CD300C, CD300E, CD33, CD36, CLTA, CPNE8, CTSH, CYBB, CYFIP1, DUSP3, EMILIN2, ENO1, FCN1, FLVCR2, FUCA2, GAPDH, GASK1B, IDH1, IRF5, ITPRIPL2, KCTD12, KIAA0930, KYNU, LDHA, LGALS1, LILRB1, LILRB4, LYZ, MAFB, MARCHF1, MARCO, MTDH, MTHFD2, MYOF, NDUFB9, NIBAN2, NPC2, P4HB, PKM, PNKD, PSMD8, RIN2, RUSC2, S100A10, S1PR3, SCPEP1, SERPINB8, SHTN1, SLC25A24, SLC30A1, SLC43A3, SLFN11, SNX17, SRD5A1, STAB1, TFEC, TMEM144, TNS3, TPI1, UQCRC1, VCAN, YWHAG

Column: mmc2.csv--Unnamed_23
Genes (156): ABHD2, ABTB1, ADGRE3, ADGRE5, AGER, AGO1, AGO4, ANKRD13D, AOC2, AOC3, AP3D1, ARAP1, ARAP3, AREL1, ARHGAP27, ARHGAP9, ARRB2, ATG16L2, ATG2A, AVIL, BANP, BRD3, C5AR2, CACUL1, CALCOCO1, CAMK2G, CBL, CCDC88B, CD93, CDK11B, CDK19, CDK5RAP3, CELF1, CHST11, CLASRP, CNTNAP3C, CPPED1, CPQ, CPSF7, CREBBP, CSAD, CSNK1D, CTDSP2, DAPK2, DEF8, DOCK5, DPEP2, DPEP3, EEPD1, EGLN2, EHBP1L1, ELAPOR1, EP300, EPS15L1, ERF, ERGIC1, EXTL3, FAM193A, FBXL20, FCGRT, FRY, GDI1, GMIP, GTF2I, HAL, HGS, ICAM3, IDS, IGF1R, IGF2R, IL1RAP, IMPA2, INKA2, ISL2, ITGAX, KDM4B, KMT2C, KMT2D, LPAR2, LRCH4, MAP3K3, MAST3, MBD6, MBP, MED12, MGRN1, MINDY1, MNMIP1, MPZL1, MPZL3, MYO15B, MYO1F, MYO9B, NBEAL2, NBPF19, NBPF26, NDE1, NDEL1, NOTCH1, NOTCH2, NR2C2, OAZ2, OGFRL1, PANX2, PBX2, PECAM1, PHF12, PIGX, PISD, PLCG2, PLEKHG3, PPM1F, PPP2R2D, PPP3CA, PPTC7, PSTPIP1, PTAFR, QTGAL, RAF1, RASSF2, RCN3, RGL2, RNASET2, RUBCNL, SEC14L1, SLC12A9, SLC19A1, SLC44A2, SLC45A4, SMAP2, SORL1, SRPK2, SSH2, STAT6, STRN4, SULF2, TAGLN2, TBC1D14, TBL1X, TBXAS1, TCIRG1, TEPSIN, TMCC1, TNRC18, TYK2, UBE4B, UNC13D, UNKL, UPF1, UVSSA, WWP2, ZNF217, ZNF316, ZNF746, ZSWIM8, ZYG11B

Column: mmc2.csv--Unnamed_24
Genes (158): ABHD13, ACTR3, AFTPH, AP3S1, ARG1, ARID4A, ARID4B, ARPC3, ATG12, ATG3, ATP6V1E1, AZI2, AZIN1, B2M, BAZ1A, BCL2A1, BLOC1S2, BNIP2, BRCA1, BROX, BTBD10, CALM2, CAPZA1, CAPZA2, CASP3, CCDC112, CCDC186, CCP110, CDC26, CDC40, CDC5L, CEP135, CEP162, CHD1, CHMP3, CHUK, CIRSR, CLEC2B, CLK4, CNBP, COX6A1, CSTA, CWC22, DNAJA1, DPH3, EIF2S2, EMB, ERBIN, ERGIC2, ETF1, EVI2A, FAM228B, FAR1, GADD45A, GALNT1, GDI2, GMFG, GOLGB1, GPBP1, GTF2B, HMGB2, HNRNPH2, HOOK3, HSBP1, IDI1, IFNGR1, KANSL1L, KIF5B, LAMTOR3, LRRFIP2, LYSMD3, MBD2, MCU, MFSD1, MICU2, MIER1, MINDY3, MMADHC, MYL12B, NDUFB3, OSER1, PAPOLA, PCF11, PCMT1, PHF3, PHIP, PIK3CA, PNPLA8, POMP, PPM1B, PPP1R12A, PPP4R2, PRPF40A, PSMD1, R3HCC1L, RAP1A, RB1, RGS18, RHOT1, RO60, ROCK1, ROCK2, RSF1, RSRC2, S100A12, S100A8, SEC11A, SEPTIN7, SERINC1, SF3B6, SHOC2, SKIL, SLC38A2, SLK, SLPI, SLTM, SLU7, SNX2, SNX6, SPAST, SRGN, STAG2, STK38L, STXBP3, SYF2, TAF7, TARS1, TBC1D15, TBC1D23, TBK1, THAP5, TLK2, TMEM167A, TMEM59, TMF1, TMX1, TNPO1, TRIP4, TRIQK, TTC1, TWF1, TXN, UBA3, UBXN4, UFD1, UGP2, UPF2, VCPIP1, VPS26A, VRK2, WASHC4, WBP4, XRCC5, ZBED11, ZBED6, ZNF267, ZNF354A, ZNF654

Column: mmc2.csv--Unnamed_26
Genes (45): AIP, ALG3, ANXA6, APOL3, ARHGAP17, CHTF8, CUTA, DDX23, DDX24, ELAVL1, ERP29, FXYD5, GIMAP6, GIT1, GRWD1, ICAM2, LETM1, MAGED2, MDH2, MTA2, NECAP2, NF2, NOLC1, NUP62, PIGT, PPP2R1A, PUF60, RCC2, RFX5, RPL28, RUVBL1, SF3A2, SSRP1, STIP1, TMEM109, TMEM229B, TOB2, TP53, TUBB, TXLNA, VAC14, VDAC1, WBP11, ZC3H7B, ZNF317

Column: mmc2.csv--Unnamed_27
Genes (407): ABHD18, ACADM, ACAT1, ACTR6, AGPS, AIF1, AK6, AKAP7, AKAP9, ANAPC10, ANKRD12, ANKRD13C, ANKRD49, ANP32E, ANXA1, APLF, APOO, ARGLU1, ARL13B, ASF1A, ASNSD1, ATAD2, ATAD5, ATG5, ATL2, ATP5F1C, ATP5IF1, ATP5ME, ATP5MG, ATP5MJ, ATP5MK, ATP5PB, ATP5PF, ATP5PO, ATP6V1D, ATP6V1G1, ATRX, BORA, CAMKMT, CAMLG, CBX3, CCDC14, CCDC18, CCDC59, CCDC66, CCDC7, CCDC82, CCDC88A, CCDC91, CCT2, CD52, CDC16, CDKN3, CENPH, CENPK, CEP152, CEP192, CEP57, CEP57L1, CEP70, CEP85, CETN3, CFDP1, CHD1L, CHD9, CIAO2A, COMMD6, COMMD8, COPS2, COPS4, COPS5, COQ5, COX17, COX20, COX4I1, COX6C, COX7A2, COX7B, COX7C, COXFA4, CRBN, CRPPA, CSPP1, CWC15, DAP3, DBI, DCTN6, DCUN1D4, DCUN1D5, DEK, DNAJC2, DNAJC8, DNAJC9, DNTTIP2, DPM1, DPY30, DUSP12, DYNC2I1, EAF2, ECHDC1, EEF1B2, EEF1D, EID1, EIF2A, EIF2S1, EIF3E, EIF4E, EMC2, ENY2, ERH, ESCO1, FAM133B, FAM76B, FANCL, FAU, FCF1, FKBP3, FRG1, FXR1, GABPB1, GFM2, GIMAP7, GKAP1, GNL3, GOLGA4, GON7, GTF2F2, H2AZ1, H4C5, H4C6, HAT1, HAUS1, HAUS6, HECTD1, HINT1, HMGB1, HMGN3, HMGN5, HNRNPA2B1, HSP90AA1, HYCC1, IFT20, IFT57, IFT74, IGBP1, IMMP1L, INTS13, ITGB3BP, KIF14, KIF20B, KRCC1, KTN1, LARP1B, LARP4, LARP7, LCORL, LIN9, LNPK, LPAR6, LRRCC1, LSM3, LSM5, LYRM2, MAGOH, MAN1A2, MDH1, MED21, MED7, METAP2, METTL18, METTL5, MIOS, MIS18BP1, MND1, MORC3, MRFAP1L1, MRPL13, MRPL22, MRPL32, MRPL47, MRPL51, MRPS21, MTIF3, MTRF1, MYL6, MYNN, MYSM1, NAA38, NCAPG, NDUFA1, NDUFA5, NDUFA6, NDUFAF7, NDUFB1, NDUFB2, NDUFS3, NDUFS4, NDUFS5, NEIL3, NEK1, NEMF, NFYB, NGDN, NIFK, NIPSNAP3A, NKAPD1, NMD3, NPM1, NSA2, NSMCE2, NUCB2, NUP54, NUP62CL, ODR4, OLA1, ORC4, OXR1, PAK1IP1, PAXBP1, PFDN2, PFDN4, PFDN5, PHF5A, PIGK, PLRG1, PNRC2, POLE2, POLR2K, POLR3G, PPA2, PPIA, PPIG, PPIP5K2, PSMA3, PSMA4, PSMB1, PSMC2, PSMC6, PTPN11, PTPN22, PYURF, RAD17, RAD18, RAN, RANBP17, RARS1, RARS2, RBAK, RBIS, RBL1, RBM3, RBM41, RBM6, RDX, RPL11, RPL12, RPL21, RPL22, RPL22L1, RPL23, RPL24, RPL26, RPL26L1, RPL27, RPL27A, RPL30, RPL31, RPL32, RPL34, RPL35, RPL35A, RPL37, RPL38, RPL39, RPL41, RPL5, RPL6, RPL7, RPL9, RPS10, RPS11, RPS12, RPS13, RPS14, RPS15A, RPS17, RPS18, RPS20, RPS21, RPS23, RPS24, RPS25, RPS27, RPS27A, RPS27L, RPS29, RPS3A, RPS6, RPS6KB1, RPS7, RPS8, RPS9, RSL24D1, RTRAF, RUFY2, RWDD1, SAR1B, SASS6, SBDS, SCFD1, SCOC, SETD3, SH3D19, SKA2, SKA3, SLIRP, SMC2, SMC3, SMC4, SMC6, SMIM30, SNRNP27, SNRPB2, SNRPD1, SNRPD2, SNRPE, SNRPG, SNX14, SNX4, SPAG7, SREK1IP1, SRP14, SRP72, SRP9, SRSF1, SSB, STRN3, SUB1, SUCO, SUMO1, SUZ12, SVIP, SWT1, TAF11, TAF1D, TAF9, TASOR, TBC1D31, TBCA, TCEAL8, TDG, TIMM17A, TIMM8B, TIMMDC1, TM9SF3, TMA7, TMCO1, TOMM5, TOMM7, TPT1, TRAPPC6B, TRIAP1, TRIP11, TRPM7, TSLIG1, TSN, TTC14, TXNDC9, UBE2V2, UBL5, UFC1, UPF3B, UQCRB, UQCRH, UQCRQ, USP1, USP24, USP47, VAMP4, VAMP8, VBP1, VDAC3, VPS13A, VPS29, VPS50, VRK1, WASHC3, WRN, XPOT, ZBTB35, ZC3H15, ZC3H6, ZCCHC10, ZCCHC17, ZFAND1, ZGRF1, ZNF124, ZNF22, ZNF254, ZNF277, ZNF518A, ZNF639, ZNF644, ZNF700, ZNF765, ZNF845, ZWILCH

Column: mmc2.csv--Unnamed_28
Genes (193): ABCB6, ABCG2, ACKR1, ACP5, ACSL6, ADD1, ADD2, ADIPOR1, AGPAT4, AHSP, ALAD, ALAS2, ALDH1L1, ALDH6A1, ANK1, AQP3, ARHGEF12, ARL2BP, ASNS, ATG4A, ATP6V0A1, BACH1, BCAM, BLVRA, BLVRB, BMP2K, BNIP3L, BPGM, BSG, BTG2, BTRC, C3, CA1, CA2, CAST, CAT, CCDC28A, CCND3, CDC27, CDR2, CIRSR, CLCN3, CLIC2, CPOX, CTNS, CTSB, CTSE, DAAM1, DCAF10, DCAF11, DCUN1D1, DMTN, E2F2, EIF2AK1, ELL2, ENDOD1, EPB41, EPB42, EPOR, ERMAP, EZH1, FBXO34, FBXO7, FBXO9, FECH, FN3K, FOXJ2, FOXO3, GAPVD1, GATA1, GCLC, GCLM, GDE1, GLRX5, GMPS, GYPA, GYPB, GYPC, GYPE, H1-0, H4C3, HAGH, HBB, HBD, HBQ1, HBZ, HDGF, HEBP1, HMBS, HTATIP2, HTRA2, ICAM4, ISCA1, KAT2B, KDM7A, KEL, KHNYN, KLF1, KLF3, LAMP2, LMO2, LPIN2, LRP10, MAP2K3, MARCHF2, MARCHF8, MARK3, MBOAT2, MFHAS1, MGST3, MINPP1, MKRN1, MOSPD1, MPP1, MXI1, MYL4, NARF, NCOA4, NEK7, NFE2, NFE2L1, NNT, NR3C1, NUDT4, OPTN, OSBP2, P4HA2, PC, PDZK1IP1, PGLS, PICALM, PIGQ, PPOX, PPP2R5B, PRDX2, PSMD9, RAD23A, RANBP10, RAP1GAP, RBM38, RBM5, RCL1, RHAG, RHCE, RHD, RIOK3, RNF123, RNF19A, SDCBP, SEC14L1, SELENBP1, SIDT2, SLC10A3, SLC11A2, SLC22A4, SLC25A37, SLC25A38, SLC2A1, SLC30A1, SLC4A1, SLC66A2, SLC6A8, SLC6A9, SLC7A11, SMOX, SNCA, SPTA1, SPTB, SYNJ1, TAL1, TCEA1, TENT5C, TFDP2, TFRC, TMCC2, TMEM9B, TNRC6B, TNS1, TOP1, TRAK2, TRIM10, TRIM58, TSPAN5, TSPO2, UBAC1, UCP2, UROD, UROS, USP15, VEZF1, XK, XPO7, YPEL5

Column: mmc2.csv--Unnamed_29
Genes (97): ADAR, B2M, BATF2, BST2, C1S, CASP1, CASP8, CCRL2, CD47, CD74, CMPK2, CMTR1, CNP, CSF1, CXCL10, CXCL11, DDX60, DHX58, EIF2AK2, ELF1, EPSTI1, GBP2, GBP4, GMPR, HELZ2, HERC6, HLA-C, IFI27, IFI30, IFI35, IFI44, IFI44L, IFIH1, IFIT2, IFIT3, IFITM1, IFITM2, IFITM3, IL15, IL4R, IL7, IRF1, IRF2, IRF7, IRF9, ISG15, ISG20, LAMP3, LAP3, LGALS3BP, LPAR6, LY6E, MOV10, MVB12A, MX1, NCOA7, NMI, NUB1, OAS1, OASL, OGFR, PARP12, PARP14, PARP9, PLSCR1, PNPT1, PROCR, PSMA3, PSMB8, PSMB9, PSME1, PSME2, RIPK2, RNF31, RSAD2, RTP4, SAMD9, SAMD9L, SELL, SLC25A28, SP110, STAT2, TAP1, TDRD7, TENT5A, TMEM140, TRAFD1, TRIM14, TRIM21, TRIM25, TRIM26, TRIM5, TXNIP, UBA7, UBE2L6, USP18, WARS1

Column: mmc2.csv--Unnamed_30
Genes (119): BCL10, BTRC, CARD11, CD101, CD247, CD3D, CD3E, CD3G, CD4, CDC34, CHUK, CSK, CUL1, ENAH, EVL, FBXW11, FYB1, GRAP2, HLA-DPA1, HLA-DPB1, HLA-DQA1, HLA-DQA2, HLA-DQB1, HLA-DQB2, HLA-DRA, HLA-DRB1, HLA-DRB3, HLA-DRB4, HLA-DRB5, IKBKB, IKBKG, INPP5D, ITK, LAT, LCK, LCP2, MALT1, MAP3K7, NCK1, NFKB1, NFKBIA, PAG1, PAK1, PAK2, PAK3, PDPK1, PIK3CA, PIK3CB, PIK3R1, PIK3R2, PLCG1, PLCG2, PRKCQ, PSMA1, PSMA2, PSMA3, PSMA4, PSMA5, PSMA6, PSMA7, PSMA8, PSMB1, PSMB10, PSMB11, PSMB2, PSMB3, PSMB4, PSMB5, PSMB6, PSMB7, PSMB8, PSMB9, PSMC1, PSMC2, PSMC3, PSMC4, PSMC5, PSMC6, PSMD1, PSMD10, PSMD11, PSMD12, PSMD13, PSMD14, PSMD2, PSMD3, PSMD4, PSMD5, PSMD6, PSMD7, PSMD8, PSMD9, PSME1, PSME2, PSME3, PSME4, PSMF1, PTEN, PTPN22, PTPRC, PTPRJ, RELA, RIPK2, RPS27A, SEM1, SKP1, TAB2, TRAF6, TRAT1, UBA52, UBB, UBC, UBE2D1, UBE2D2, UBE2N, UBE2V1, VASP, WAS, ZAP70

Column: mmc2.csv--Unnamed_31
Genes (195): ADAM8, ADGRE5, AK2, ALOX5, ANTXR2, ANXA2, ARHGAP21, ATG2A, ATP1B1, ATP1B3, ATP5MK, BATF, BCAT2, BCL2L1, BHLHE40, BIRC3, BLTP3B, BYSL, C12orf75, C4orf46, CDK5, CHST11, CLDND1, CLIC1, COPS8, COX5A, CPAP, CSF2RB, CSTF2, CTSH, CTTNBP2NL, CYFIP1, DBI, DESI2, DHRS7B, DLST, DMD, DPP4, DUSP2, DYNLL1, DYNLT2B, EBP, EGR3, EIF3J, EIF4E2, ELOC, ELOVL1, ELOVL5, ENO1, ERP44, ETFDH, FAHD2A, FOSL2, FRMD4B, FUCA2, GCA, GK, GNA15, GNG2, GPR68, GRAMD4, HBEGF, HCST, HDAC9, HEATR6, HK1, HLF, HNRNPLL, IDH1, IKBIP, IKZF2, IKZF4, IL12RB2, IL17RB, IL2RB, IRAK2, IRF4, ITPRIPL1, KAT2B, KIF3B, KLHL2, LAMTOR2, LAYN, LDLRAD4, LGALS1, LPP, LRP8, LRRC59, LTA, LYRM1, MAF, MAP2K3, MAP3K8, MAST4, MBD2, MCTS1, MGST2, MLX, MRPL42, MRPL47, MTHFD1, MTHFD1L, MYB, MYCBP, MYL12A, MYO5A, NAMPT, NCF4, NDUFA6, NDUFB8, NEDD9, NFKBIE, NOD2, NSD2, OSM, PANX1, PDE4A, PDE4B, PDHA1, PEA15, PHTF2, PIGX, PKD2, PLAGL2, PLPP1, PMCH, PNKP, PPP1R16B, PPP1R18, PRDM1, PRMT9, PTPN22, PTTG1, RAB11FIP1, RAC2, RALB, RANBP9, RBBP8, RCBTB2, RFTN1, RGS19, RILPL2, RTKN2, RUNX3, SAP30, SAT1, SC5D, SEC23B, SEC61B, SELENOS, SGK1, SH3BP5, SHMT2, SIPA1L1, SLA2, SLAMF1, SLC39A14, SLCO4A1, SMAD7, SMIM30, SNAP47, SNRPF, SNX10, SOCS2, SRP19, SRPK1, STAM, STING1, STK24, SWAP70, TAGLN2, TBC1D2, TBCE, TESC, TFRC, TGFBR1, TIPIN, TJP2, TM9SF4, TMEM167A, TMT1A, TNF, TNFRSF18, TNFRSF1B, TNFRSF9, TNFSF12, TOR3A, TRIB1, TSLIG1, TTC9C, TXNL4A, UEVLD, UTP11, WIPI1, YIPF6

Column: mmc2.csv--Unnamed_32
Genes (174): ABLIM1, ACSS1, ADAMTS6, ADNP2, AGO4, AMIGO1, AMN1, ANKFN1, ANXA2R, APBA2, ARHGAP32, ATF7IP, ATM, ATXN7, BCL9, BCO2, BICC1, BOLL, C9orf72, CALHM1, CAMK4, CCDC13, CCNI, CELF1, CGN, CHCHD7, CHD3, CHML, CHMP3, CLIP4, COA1, COA8, CPT1C, CREBRF, DCAF12L1, DCAF8, DEFB123, EDAR, EDEM3, ENGASE, ERBIN, ERN2, FAM117B, FAM13B, FAM161B, FBXL3, FGF9, FHIP2B, FILIP1, FOXJ3, GARRE1, GIMAP4, GIMAP7, GPR18, GPRASP2, HELZ, HERC1, IGF1R, IL6ST, IRAG2, JADE1, KAT6A, KLRK1, KMT2C, KRAS, LAMTOR4, LCOR, LEPROTL1, LMF1, LRRC37A2, LRRC8D, MAGEB2, MAML2, MARCKSL1, MED13L, MGAT4A, MLLT10, MLXIPL, NAA16, NDRG2, NELL2, NKAPL, NR2C2, NXF1, ONECUT3, OPRPN, PAN2, PARP8, PECAM1, PIK3IP1, PLA2G4F, PLAC9, PLAG1, PLCL2, PLSCR2, PNRC2, PREPL, PRKAA2, PRKACB, PRRC2B, PRSS58, PRUNE1, PSIP1, PTAR1, PTK2, PTPRF, PTPRK, PXYLP1, RAB27B, RADX, RBM26, RBM27, RCAN3, ROBO3, RPRD2, RUNDC3A, RXRB, SAMD4B, SARAF, SCAF11, SCML4, SELL, SERINC5, SHISA2, SLC40A1, SLC5A2, SNRPN, SPN, SPNS1, SSX2IP, STAG2, STK17A, TANC2, TARBP1, TCF7, TDRD6, TENM1, TGFBR2, TGM4, THEMIS, THRB, TIGD7, TMEM106B, TMIGD2, TMOD2, TMOD4, TNN, TNRC6B, TRIM23, TRIM44, TRO, TSC22D1, TSHZ1, TSPYL4, TUG1, TUT7, UBN2, UNKL, USP27X, VNN2, VPS37D, VWA1, ZBTB20, ZBTB44, ZBTB5, ZC3HAV1, ZFTRAF1, ZNF397, ZNF493, ZNF548, ZNF550, ZNF564, ZNF711, ZNF830

Column: mmc2.csv--Unnamed_33
Genes (9): CCR1, CCR2, CCR5, CLEC2B, CRIM1, CXCR6, GZMK, KLRC1, SPTBN1

Column: mmc2.csv--Unnamed_34
Genes (11): ITGA6, ITGB4, LAMA1, LAMA2, LAMA3, LAMA5, LAMB1, LAMB2, LAMB3, LAMC1, LAMC2
